Paper: PMC7973142
Source: Rummagene, which extracts columns of genes from supplementary tables. Genes are given as human symbols even where the study used another organism, and not in the table's order.

Column: mmc2.xls-Table_S5-Unnamed_2
Caption: and 54–66 million unique mapped clean reads in LPB+, LPBB, and HPBB libraries, respectively (**Table S1**)  Document S2. Tables S1–S16
Genes (6): INSL3 JAK3 TNXB DOK1 SLC5A5 HOXC4

Column: mmc2.xls-Table_S6-Unnamed_2
Caption: and 54–66 million unique mapped clean reads in LPB+, LPBB, and HPBB libraries, respectively (**Table S1**)  Document S2. Tables S1–S16
Genes (26): ADIPOQ PLA2G1B FOXO3 RAD51C ESM1 INHBB TNXB DCN TRIP13 PSMD13 SOX4 FABP1 RTCB NBL1 PRKACA RIC8A BIRC5 CYP11A1 PLCG1 SOCS3 DOK1 NR4A2 ZBTB12 EPN1 RLN3 HSF1

Column: mmc2.xls-Table_S7-Unnamed_2
Caption: and 54–66 million unique mapped clean reads in LPB+, LPBB, and HPBB libraries, respectively (**Table S1**)  Document S2. Tables S1–S16
Genes (42): SETD2 NPPB SOX4 EPN2 B9D1 HOXC10 JAK3 PYGL ZNF281 RNF14 KCNN1 CLIC4 SOCS3 PLA2G1B PRKAR1A NLRP5 RAPGEF3 PLAGL2 HSF1 FOXO3 INSL3 IL12B ARRB2 RTCB DCN CCDC47 NR1H2 TRIP13 PLCG1 HOXC4 PLD2 RAD51C CSRNP1 EIF4H NBL1 NPPA SLC5A5 NR2F1 MAML1 CYP11A1 GCM1 MYC

Column: mmc2.xls-Table_S11-Unnamed_1
Caption: and 54–66 million unique mapped clean reads in LPB+, LPBB, and HPBB libraries, respectively (**Table S1**)  Document S2. Tables S1–S16
Genes (62): BBC3 PNRC1 SH3BGR PRDM1 NEFL ALS2CL ANGPT4 IGFBP5 DCN BMF GPM6B SPARC INA CDK19 CEBPB PDE4B LRRN1 SLC39A8 KCNK3 LMCD1 DENND2A ATP1A2 METRNL MXRA5 NDUFA13 PDE6A LOXL4 ADAMTS14 APLP2 AK5 CDKN1A SHISAL1 ICOSLG SLC6A4 RHBDL1 COQ8A RRAD COXFA4L2 WNT7B THBD FAM43A RGS8 MMP1 DAPK1 BTG2 ABCA4 S1PR3 PRTFDC1 BDNF TFPI PDGFB INHBA FGFR2 ISLR2 ARHGAP36 SPNS2 TMIE P2RX5 GRIA2 TCEA3 CHST7 CYSTM1
